Paper: PMC12726079
Source: Rummagene, which extracts columns of genes from supplementary tables. Genes are given as human symbols even where the study used another organism, and not in the table's order.

Column: v2.xml-Table_2-Protein
Genes (6): IL10, IL13, IL4, IL5, IL6, IL9
